Gene lists read by software from the paper's tables and supplementary files (Rummagene). Names were converted to human gene symbols, whatever the organism studied; row order is not kept.

Genes (25): ANGPTL2 MRPL13 CLIP3 GLRX2 DUSP1 CSE1L IFT25 TMEM14A HAX1 SPON1 NEFL GAS7 MME ITGB3BP MRC2 ATIC EFEMP2 FAT4 GTPBP4 NDUFAB1 EPAS1 KANK2 DPYSL3 SELP SNRK
Column: 1752-0509-8-12.nxml--14_Days_Letrozole
Caption: are not necessarily influential. Labels correspond to the most influential genes presented in Table **1**  Most influential genesGene symbolCYB5R3TK1COL6A2CAV1POLR2HMELKSNRKNME1AKR1B1SPON1FOLR2FERMT2ADAMTS5MYLKMAP4K4RASIP1TCF7L2EPCAMNDUFA7GTF2H5RRM2FBLN1KANK2NHP2PAFAH1B3

Genes (25): BIRC5 RGL1 C1R OLFML1 ZWINT CYB5R3 ZFHX4 ZNF552 COL5A1 GEMIN6 COL6A2 RRM2 BIN1 CAV1 NDUFA7 LSP1 PDS5A A2M MRPL3 DPYSL3 ASCL1 YME1L1 RECK CFI SHROOM2
Column: 1752-0509-8-12.nxml--Unnamed_4

Genes (25): COL6A2 FOLR2 RRM2 FBLN1 AKR1B1 CAV1 GTF2H5 NHP2 TCF7L2 PAFAH1B3 ADAMTS5 RASIP1 MYLK TK1 KANK2 SPON1 POLR2H CYB5R3 NDUFA7 NME1 FERMT2 MAP4K4 MELK SNRK EPCAM
Column: 1752-0509-8-12.nxml--Unnamed_6

Paper: PMC3922430
